Paper: PMC4591126
Source: Rummagene, which extracts columns of genes from supplementary tables. Genes are given as human symbols even where the study used another organism, and not in the table's order.

Column: pone.0139514.s006.xlsx-Sheet1-Unnamed_7
Caption: 21 genes enriched in the steroid metabolic process and ovarian steroidogenesis of the above-mentioned (**S5 Table**)  Detailed information of 21 differentially expressed genes enriched in the ovarian steroidogenesis pathway.(XLSX)  Click here for additional data file
Genes (17): CYP11A1 CYP2J2 EBP EBPL HSD17B2 HSD17B7 IGF1 LDLR LHCGR LIPE MDH2 NSDHL PECR PMVK PRKX SCARB1 STAR

Column: pone.0139514.s003.xls-sheet1-Unnamed_7
Caption: were upregulated and 346 genes were downregulated in the YH group (Fig 1B and **S2 Table**)  Detailed information of differentially expressed genes.(XLS)  Click here for additional data file
Genes (120): ACAA1 ACOX1 ACSL4 ADIPOR1 ADIPOR2 AGPAT1 ALDOC APLP2 AQP7 AREG ASF1B ATG9B ATP1B1 ATP6V0E1 ATP6V1E1 AVPR2 BCAT2 C1QTNF3 CALB1 CCDC14 CCNA2 CCR7 CD247 CDO1 CEBPB CITED1 CKM CLDN11 CNTN1 COL1A1 COL1A2 CTSH CYP11A1 CYP2D6 CYP51A1 DBI DCT DKK3 EBP ECH1 EFEMP1 EFNB3 ERVW-1 F11R F13A1 FABP3 FADS1 FASN FDPS FGFR4 FMO1 FMO5 G0S2 GBA1 GC GNMT HPRT1 HSD17B2 HSD17B7 HSPA9 IGF1 IMPACT IRS4 KCNA2 LDLR LHCGR LIPE LYPD4 MAL2 MASP1 MDH2 MEST MGARP MME MSMO1 MT-CO3 MT-CYB MT-ND3 OGDH OLFML3 PCCB PCK1 PHEX PIK3R1 PLAAT3 PLTP PPT2 PRKAA2 PSPH PTGFR PTHLH RAB33A RBP4 RETSAT RTN4 SCARB1 SCD SCD5 SCP2 SDHC SLC16A1 SLC22A4 SLC35F5 SLC5A10 SOCS3 SOD1 SQLE STAR STEAP4 SYN1 TKT TLR3 TNFRSF12A UBASH3B UQCC1 UQCR10 WDTC1 WLS WNT10B ZBTB12

Column: pone.0139514.s002.xlsx-Sheet1-Table_S1_Primer_pairs_selected_for_RNA-Seq_validation_by_qPCR
Caption: the other expressed only in the YL group were analyzed by quantitative PCR (qPCR) (**S1 Table**)  Primer pairs selected for RNA-Seq validation by qPCR.(XLSX)  Click here for additional data file
Genes (10): BCAT2 CYP11A1 DCT HSD17B2 LDLR LHCGR MMP13 MT-CO3 SCARB1 STAR
